Paper: PMC12313203
Source: Rummagene, which extracts columns of genes from supplementary tables. Genes are given as human symbols even where the study used another organism, and not in the table's order.

Column: v1.xml-Table_1-LIR
Genes (6): OPTN TAX1BP1 BNIP3 UFM1 KEAP1 RB1CC1
